Source: Rummagene, which extracts columns of genes from supplementary tables. Genes are given as human symbols even where the study used another organism, and not in the table's order.

Genes (15): TTN, LMNA, PKP2, TNNT2, MYH7, ACTC1, TNNC1, DSC2, TNNI3, LAMP2, MYBPC3, ACTN2, DSP, DSG2, DES
Column: BMRI2015-352734.nxml--Gene
Caption: specific regions of the protein affected by the mutations. Detailed information is shown in **Table 4**  Cardiomyopathy Genes and Associated Clinical FeaturesAbcc9ACTC1ACTN2DESDSC2DSG2DSPLAMP2LMNAMYBPC3MYH7PKP2TNNC1TNNI3TNNT2TTN

Paper: PMC4407520
